Paper: PMC7690172
Gene lists read by software from the paper's tables and supplementary files (Rummagene). Names were converted to human gene symbols, whatever the organism studied; row order is not kept.

Column: 12894_2020_Article_759.nxml--Antibody
Caption: to cancer grading, there was a significant association between patients’ cancer grade and VEGFR-3 (X**2**)  Summarised statistical results for antibody staining in BCCD31ThrombomodulinHER-2S100PCEACAM-1COX-2VEGFR-3
Genes (5): ERBB2 FLT4 PECAM1 PTGS2 S100P
